Paper: PMC11519414 (part 2 of 3)
Source: Rummagene, which extracts columns of genes from supplementary tables. Genes are given as human symbols even where the study used another organism, and not in the table's order.

Column: Table2.XLSX-The_predicted_target_genes_of_p-Unnamed_2
Genes (1817): AAK1, AARS1, AASS, ABCA1, ABCA3, ABCB1, ABCB7, ABCG1, ABCG4, ABL1, ACAD9, ACADL, ACADVL, ACD, ACE, ACE2, ACHE, ACKR2, ACKR3, ACP1, ACP5, ACRBP, ACTA1, ACTA2, ACTB, ACTC1, ADA, ADAM10, ADAM17, ADAM28, ADAM33, ADAMTS7, ADAMTSL1, ADAMTSL2, ADAR, ADAT3, ADCY10, ADI1, ADK, ADM, ADNP, ADORA2A, ADORA2B, ADRB2, ADSL, AFF2, AFF4, AGER, AGRN, AGT, AGTR1, AGTR2, AHCY, AHSP, AICDA, AIF1, AIRE, AK2, AKR1B10, AKT1, ALB, ALDOA, ALG1, ALG12, ALG14, ALG3, ALG6, ALMS1, ALOX12, ALOX5, ALPL, AMH, ANG, ANGPT1, ANGPT2, ANK2, ANKLE1, ANP32A, ANXA1, ANXA2, ANXA5, ANXA6, AOC3, AP3B1, AP4E1, APBB1, APBB1IP, APEX1, APOA1, APOB, APOBEC3F, APOE, APOH, APP, APRT, AQP5, AR, ARCN1, ARF1, ARG1, ARID1A, ARID1B, ARID2, ARMS2, ARPC1B, ARSA, ARSB, ARSD, ARSH, ARX, ASAH1, ASAH2, ASCL1, ASXL1, ATG14, ATG16L1, ATM, ATN1, ATP11A, ATP12A, ATP13A2, ATP4A, ATP6V0A1, ATP6V1B2, ATP7A, ATP8B1, ATRIP, AVP, AVPR2, AXL, AZU1, B2M, B3GALT4, B3GALT6, B3GNT2, BAX, BCHE, BCL10, BCL11A, BCL2, BCL2L11, BCL6, BCR, BDKRB1, BDNF, BIN1, BIRC2, BIRC3, BIRC5, BLM, BLMH, BLNK, BLOC1S1, BLZF1, BMP4, BMP6, BMPR1B, BMPR2, BMX, BPI, BPIFA1, BPIFB1, BPTF, BRAF, BRAT1, BRCA1, BRCA2, BRD2, BRD4, BSG, BTK, BTLA, BTN1A1, C11orf65, C19orf12, C1QA, C1QB, C1QBP, C1R, C1S, C2, C2orf69, C3, C4A, C4B, C4BPA, C4BPB, C5, C5AR1, C9orf72, CACNA1A, CACNA1C, CADM1, CALCA, CALR, CAMP, CANX, CARD11, CARD14, CARD9, CARMIL2, CASP1, CASP12, CASP3, CASP4, CASP6, CASP8, CASP9, CAT, CAV1, CAVIN1, CBL, CBS, CCDC39, CCDC40, CCHCR1, CCK, CCL11, CCL16, CCL17, CCL18, CCL19, CCL2, CCL20, CCL21, CCL22, CCL24, CCL26, CCL27, CCL3, CCL4, CCL5, CCL7, CCN2, CCN4, CCND1, CCND2, CCR1, CCR10, CCR2, CCR3, CCR4, CCR5, CCR6, CCR7, CCR8, CCRL2, CD14, CD163, CD19, CD1A, CD1B, CD1C, CD1D, CD1E, CD209, CD247, CD27, CD274, CD276, CD28, CD34, CD36, CD38, CD3D, CD3E, CD3G, CD4, CD40, CD40LG, CD44, CD46, CD5, CD52, CD55, CD5L, CD68, CD69, CD70, CD79A, CD79B, CD80, CD81, CD83, CD86, CD8A, CD9, CDC42, CDC42EP3, CDC5L, CDCA7L, CDH1, CDH17, CDH2, CDH5, CDK1, CDK3, CDK5, CDK5RAP2, CDKL5, CDKN1A, CDKN3, CDON, CEACAM3, CEACAM5, CEACAM6, CEBPB, CFAP410, CFB, CFH, CFHR2, CFI, CFLAR, CFP, CFTR, CGAS, CGB7, CH25H, CHAMP1, CHAT, CHD4, CHD7, CHGA, CHI3L1, CHKA, CHM, CHML, CHRM3, CHUK, CIITA, CIRBP, CITED2, CKB, CLASP1, CLASP2, CLCA4, CLDN5, CLEC1A, CLEC4A, CLEC4E, CLEC4M, CLEC6A, CLEC7A, CLIP1, CLN3, CLN5, CLN6, CLPB, CLPP, CLPX, CLTC, CLU, CMA1, CNBP, CNOT6, CNR2, COASY, COG1, COL11A1, COL11A2, COL1A1, COL1A2, COL2A1, COL3A1, COL4A1, COL4A2, COL4A5, COL4A6, COL6A1, COL6A2, COL6A3, COL9A2, COMT, COPA, COPG1, COPS3, CORO1A, CP, CPA6, CPN1, CPNE1, CPS1, CPSF4, CR1, CR2, CREB1, CREBBP, CREG1, CRH, CRHBP, CRIPTO, CRKL, CRLF1, CRLS1, CRNN, CRP, CRYAA, CRYAB, CSF1, CSF2, CSF2RA, CSF2RB, CSF3, CSF3R, CSMD1, CSN1S1, CSN3, CSNK2B, CSPP1, CST3, CT45A3, CTDSPL, CTLA4, CTNNB1, CTSB, CTSC, CTSD, CTSG, CTSL, CXCL1, CXCL10, CXCL11, CXCL12, CXCL2, CXCL5, CXCL6, CXCL8, CXCL9, CXCR1, CXCR2, CXCR3, CXCR4, CXCR5, CYB5R3, CYBA, CYBB, CYBC1, CYCS, CYLD, CYP11B1, CYP17A1, CYP19A1, CYP1A1, CYP21A2, CYP2B6, CYP2C19, CYP2C9, CYP2D6, CYP2E1, CYP2R1, CYP3A4, CYP3A5, CYP51A1, CYS1, CYSLTR1, DAG1, DAND5, DAW1, DBH, DCAF17, DCAF8, DCC, DCLRE1B, DCLRE1C, DCN, DCTN1, DCTN4, DCX, DDR1, DDR2, DDX6, DEAF1, DEFA1, DEFA3, DEFB1, DEFB103A, DEFB4A, DES, DHFR, DHODH, DHPS, DHX9, DISC1, DISP1, DKC1, DLL1, DMBT1, DMD, DNAAF2, DNAAF4, DNAAF6, DNAH1, DNAH11, DNAH5, DNAI1, DNAI2, DNAJC21, DNASE1, DNM2, DNMT3B, DNTT, DOCK2, DOCK8, DOP1A, DPAGT1, DPF2, DPP4, DPP9, DRC1, DRC4, DRD2, DROSHA, DSC2, DSC3, DSG1, DSG2, DSG3, DSP, DTD1, DUOX1, DUOX2, DUSP1, DVL2, DYM, DYNAP, DYNC1H1, DYNC2H1, DZIP1L, EBI3, EDN1, EDNRA, EEF1A1, EEF2, EFEMP2, EFL1, EGF, EGFR, EGR1, EHMT1, EIF2AK2, ELANE, ELF4, ELMOD2, ELN, ELP1, ELP6, EMG1, ENO1, ENO2, ENPP2, ENTPD1, ENTREP2, EP300, EPG5, EPHX1, EPHX2, EPM2A, EPO, EPRS1, EPSTI1, EPX, ERCC1, ERCC2, ERCC5, ERCC6, ERF, ERVW-1, ESM1, ETFA, EXO1, EXOSC10, EXT1, EXTL3, F2, F3, F5, F8, F9, FA2H, FABP2, FABP3, FABP4, FADD, FAM111B, FAM124A, FAM13A, FANCA, FANCD2, FANCF, FANCG, FARSA, FARSB, FAS, FASLG, FASN, FAT1, FBF1, FBLN5, FBN1, FBXO15, FBXO7, FBXW7, FCAR, FCER2, FCGR1A, FCGR2A, FCGR2B, FCGR3A, FCGR3B, FCHO1, FCN1, FCN2, FCN3, FCRL6, FER, FERMT3, FEZ1, FGB, FGF10, FGF2, FGF21, FGF7, FGF8, FGFR1, FGFR3, FGG, FHIT, FIG4, FIP1L1, FKRP, FKTN, FLAD1, FLNA, FLNC, FLOT1, FMN1, FMO3, FMR1, FN1, FOCAD, FOSL1, FOXA2, FOXF1, FOXH1, FOXM1, FOXN1, FOXP3, FPR2, FTL, FTSJ1, FUCA1, FURIN, FUS, FUT2, FUT3, FUZ, FYCO1, FYN, FZR1, G6PC3, G6PD, GAA, GAD2, GALC, GALNS, GAP43, GAPDH, GAS1, GATA1, GATA2, GATA4, GATA6, GBA1, GCLC, GDF15, GDNF, GEM, GET3, GFAP, GFI1, GGT1, GHR, GID8, GIPC1, GJA1, GLA, GLB1, GLE1, GLI2, GLYAT, GM2A, GNLY, GNPTAB, GNS, GPD1, GPT, GRB2, GREM1, GRHL3, GRIN2B, GRN, GRP, GSK3B, GSN, GSTM1, GSTM3, GSTP1, GSTT1, GUCY2C, GUSB, GYPA, GZMA, GZMB, H2AC11, H2AC18, H2AX, H4C1, HABP2, HACD1, HADHA, HAVCR1, HAVCR2, HAX1, HBB, HBG2, HBM, HCRT, HDAC1, HDAC2, HDAC8, HDAC9, HELLS, HEXA, HFE, HGD, HGF, HGSNAT, HIC1, HIF1A, HLA-A, HLA-B, HLA-C, HLA-DMA, HLA-DMB, HLA-DOA, HLA-DOB, HLA-DPA1, HLA-DPB1, HLA-DQA1, HLA-DQA2, HLA-DQB1, HLA-DQB2, HLA-DRA, HLA-DRB1, HLA-DRB5, HLA-E, HLA-G, HMGB1, HMGN2, HMOX1, HMSD, HP, HPR, HPRT1, HPS1, HRH1, HRH2, HSD3B2, HSP90AA1, HSP90B1, HSPA1A, HSPA2, HSPA4, HSPA5, HSPA8, HSPB1, HSPD1, HSPE1, HSPG2, HTRA1, HTT, HYAL1, HYDIN, HYOU1, IAPP, ICAM1, ICOS, ICOSLG, IDH1, IDO1, IDS, IDUA, IFIH1, IFIT5, IFITM3, IFNA2, IFNAR1, IFNAR2, IFNB1, IFNG, IFNGR1, IFNGR2, IFT140, IGBP1, IGF1, IGF2, IGF2R, IGFBP5, IGHMBP2, IGLL1, IK, IKBKB, IKBKG, IKZF1, IKZF3, IL10, IL10RA, IL11, IL12A, IL12B, IL12RB1, IL13, IL13RA1, IL13RA2, IL15, IL15RA, IL16, IL17A, IL17RA, IL18, IL18BP, IL18R1, IL1A, IL1B, IL1R1, IL1RAPL2, IL1RN, IL2, IL21, IL21R, IL22, IL23A, IL25, IL27, IL2RA, IL2RB, IL2RG, IL3, IL32, IL33, IL33R, IL36G, IL37, IL38, IL4, IL4R, IL5, IL6, IL6R, IL6ST, IL7, IL7R, IL9, IL9R, ILK, ING4, INPP5E, INS, INSR, INVS, IPO9, IRAK1, IRAK3, IRAK4, IREB2, IRF1, IRF2BP2, IRF3, IRF4, IRF5, IRF6, IRF7, IRF8, IRF9, ISG15, ISL1, ITCH, ITGA1, ITGA3, ITGA4, ITGA5, ITGA7, ITGAL, ITGAM, ITGAV, ITGB1, ITGB2, ITGB3, ITIH4, ITK, ITLN1, ITPA, IVNS1ABP, JAGN1, JAK1, JAK2, JAK3, JUN, KAT6A, KAT6B, KCNIP1, KCNJ11, KCNJ6, KCNN4, KCTD11, KCTD7, KDM4C, KDM5C, KDM6A, KEL, KIAA0586, KIFC1, KITLG, KLF4, KMT2A, KMT2B, KMT2C, KMT2D, KNG1, KNSTRN, KPNA2, KPNA6, KPTN, KRAS, KRT10, KRT12, KRT13, KRT18, KRT24, KRT3, KRT4, LACTB, LAG3, LALBA, LAMA2, LAMA3, LAMB3, LAMC2, LAMP1, LAMP3, LAMTOR2, LAT, LBP, LCK, LCN1, LCN2, LCP2, LDHB, LDLR, LEMD3, LEP, LGALS3, LGALS9, LGALSL, LIAS, LIF, LIG1, LIG4, LIPA, LIPK, LMAN1, LMNA, LMNB1, LMNB2, LMO2, LNX1, LNX2, LOC102723407, LONP1, LONP2, LOX, LOXL2, LPAR1, LPAR5, LPCAT3, LPL, LPO, LPP, LRBA, LRIF1, LRIG1, LRP12, LRRC37A3, LRRC43, LRRC8A, LRRK2, LSM8, LTA, LTBP1, LTBP2, LTBP3, LTBP4, LTBR, LTF, LY75, LY96, LYN, LYZ, LZTFL1, LZTS1, M6PR, MAEA, MAG, MAGT1, MALT1, MAN2B1, MAOA, MAOB, MAP2, MAP2K1, MAP3K20, MAP3K7, MAPK1, MAPK14, MAPK3, MAPK6, MAPK8, MAPKAP1, MAPKAPK2, MAPKAPK5, MAPT, MARCO, MASP1, MASP2, MATR3, MAVS, MB, MBD4, MBL2, MBP, MC2R, MCAM, MCIDAS, MCL1, MCOLN1, MDC1, MDK, MDM2, MECOM, MECP2, MED1, MED12, MED25, MED27, MED9, MEFV, MEGF10, METTL3, MFGE8, MICA, MICB, MID1, MIF, MKLN1, MLKL, MME, MMP1, MMP12, MMP13, MMP14, MMP2, MMP3, MMP7, MMP8, MMP9, MOG, MPG, MPI, MPIG6B, MPO, MR1, MRC1, MS4A1, MSH2, MSH3, MSH5, MSRB2, MSX1, MT-CYB, MT-ND1, MTAP, MTCH1, MTHFD1, MTHFS, MTM1, MTMR2, MTNR1A, MTOR, MTUS1, MTUS2, MUC1, MUC16, MUC2, MUC5AC, MUC5B, MUC7, MVD, MVK, MX1, MYC, MYD88, MYH2, MYH6, MYH7, MYL2, MYLK, MYMK, MYO18A, MYO1H, NAA16, NADK2, NAGA, NAGLU, NAMPT, NANOS1, NANOS2, NANOS3, NAT2, NAT8, NBN, NBR1, NCAPD2, NCF1, NCF2, NCF4, NCKAP1L, NDE1, NDEL1, NEDD4, NELL1, NEU1, NEU3, NFE2L2, NFIX, NFKB1, NFKB2, NFKBIA, NFKBIZ, NFU1, NGF, NHEJ1, NHLRC1, NHP2, NIPBL, NKX2-1, NKX2-5, NLRC4, NLRP12, NLRP3, NME4, NME5, NME8, NOCT, NOD1, NOD2, NODAL, NOP10, NOP2, NOS1, NOS2, NOS3, NOTCH2NLC, NOTCH3, NOTCH4, NOX1, NOX3, NOX4, NOXA1, NOXO1, NPC1, NPC2, NPPA, NPPB, NPY, NQO1, NR1H2, NR1H3, NR3C1, NR4A3, NRG1, NRP1, NSD1, NSD2, NSMCE3, NT5E, NTF3, NTRK1, NTRK2, NTRK3, NTS, NUDC, NUMA1, OCRL, ODAD1, ODAD2, ODAD3, OFD1, OGA, OLR1, OMP, OPN1LW, ORAI1, ORAI3, ORC6, OSM, OSTM1, OTC, OTUB1, OTUD1, OTUD5, OTULIN, OXT, P2RX7, P2RY1, P4HTM, PABPN1, PADI4, PAFAH1B1, PAG1, PAGR1, PAK4, PANK1, PANK2, PARK7, PARN, PARP1, PAX1, PAX2, PBX1, PCDH19, PDCD1, PDE4A, PDE4B, PDE5A, PDGFA, PDGFB, PDGFRA, PDGFRB, PDHA1, PECAM1, PEPD, PER2, PGBD3, PGLYRP4, PGM3, PHB2, PHKA2, PI3, PIGA, PIGN, PIGR, PIGW, PIH1D2, PIK3C2A, PIK3CA, PIK3CD, PIK3CG, PIK3R1, PIKFYVE, PINK1, PITX3, PKD1, PKD2, PKHD1, PKP1, PLA2G10, PLA2G1B, PLA2G2A, PLA2G4A, PLA2G6, PLA2G7, PLAT, PLAU, PLAUR, PLB1, PLCB1, PLCB3, PLCG1, PLCG2, PLCH1, PLCL2, PLEK, PLEKHG6, PLG, PLOD1, PLOD2, PLP1, PLPPR3, PLRG1, PML, PMM2, PMPCA, PMS2, PMVK, PNKD, PNP, POGLUT2, POLA1, POLE, POLR3A, POMC, POMGNT1, POMT1, POMT2, POSTN, POU2AF1, POU5F1, PPARA, PPARG, PPBP, PPIG, PPM1F, PPP1CA, PPP1R12C, PPP3CA, PPT1, PPY, PQBP1, PRDM1, PRDM16, PRF1, PRG2, PRKCA, PRKCD, PRKD1, PRKD2, PRKDC, PRKN, PRL, PRNP, PROC, PROCR, PRODH, PRPF19, PRSS2, PRTN3, PSAP, PSEN1, PSMA4, PSMA7, PSMB8, PSMD11, PSORS1C1, PTAFR, PTCD3, PTCH1, PTEN, PTGDR2, PTGDS, PTGER3, PTGES, PTGS1, PTGS2, PTPN1, PTPN11, PTPN6, PTPRC, PTPRO, PTPRU, PTS, PTX3, PUF60, PURA, PVALB, PXDN, PYCR1, QRSL1, RAB1A, RAB1B, RAB27A, RAB33B, RAB35, RAB41, RAB43, RAB5A, RAB6A, RAB7A, RAB7B, RAB8A, RAC1, RAC2, RAD21, RAD51, RAD51C, RAG1, RAG2, RANBP2, RANBP9, RAP1A, RAPGEF3, RARA, RASAL3, RASGRP1, RBP4, RECK, RECQL4, REG1B, REL, RELA, RELN, REN, RETN, RFXANK, RHOA, RIGI, RIPK1, RIPK3, RMND5A, RMND5B, RNASE2, RNASE3, RNF125, RNF168, RNF5, RNPC3, RPA1, RPE65, RPGR, RPL11, RPL22, RPL4, RPS14, RPS26, RPS27A, RPS3, RPS6KB1, RPSA, RPSA2, RSPH3, RSPH4A, RSPH9, RTEL1, RUNX1T1, RYR1, S100A1, S100A12, S100A4, S100A8, S100A9, S100B, SAA4, SACM1L, SAMD9, SAMD9L, SBDS, SCGB1A1, SCNN1A, SCNN1B, SCNN1G, SDC1, SDHD, SEC14L3, SEC22B, SELE, SELENON, SELENOP, SELL, SELP, SELPLG, SERPINA1, SERPINA3, SERPINA4, SERPINB1, SERPINC1, SERPINE1, SERPINF2, SERPING1, SERPINH1, SETBP1, SETD1B, SETD2, SFTPA1, SFTPA2, SFTPB, SFTPC, SFTPD, SGCG, SGPP1, SGSH, SH2D1A, SH2D3A, SH3BP5, SHH, SHOC2, SIAH1, SIGIRR, SIGLEC5, SIL1, SIRT1, SIRT6, SIX3, SKIC2, SLC11A1, SLC11A2, SLC17A5, SLC19A1, SLC25A22, SLC25A24, SLC25A6, SLC26A9, SLC2A1, SLC35A1, SLC35C1, SLC37A4, SLC38A1, SLC5A6, SLC6A14, SLC6A19, SLC6A20, SLC6A3, SLC6A4, SLC9A3, SLCO1B1, SLPI, SMAD2, SMAD3, SMAD4, SMAD7, SMARCA2, SMARCA4, SMARCB1, SMARCC2, SMARCD1, SMARCD2, SMARCE1, SMC1A, SMN1, SMPD1, SNAI1, SNAP25, SNAP29, SNAPIN, SNCA, SNRNP70, SNRPD3, SOAT1, SOCS1, SOCS3, SOD1, SOD2, SOD3, SOX11, SOX4, SOX9, SP1, SP100, SP110, SP140, SPARC, SPECC1L, SPI1, SPINK5, SPN, SPP1, SPSB2, SQSTM1, SRC, SRCAP, SREBF1, SRP19, SRP54, SRP72, SRPRA, SRXN1, SSB, STAG2, STAR, STAT1, STAT2, STAT3, STAT5A, STAT5B, STAT6, STH, STIL, STING1, STK36, STK4, STMN2, STN1, STON1, STUB1, STX1A, STX2, SUMF1, SYK, SYP, TAC1, TAF1, TAF6, TAFAZZIN, TAMM41, TAP1, TAP2, TAPBPL, TARDBP, TAS2R38, TBC1D24, TBC1D5, TBCD, TBK1, TBP, TBX1, TBX20, TBX21, TBX4, TBX5, TCF21, TCF3, TCF7L1, TCIRG1, TEC, TECPR2, TENM2, TERF1, TERF2, TERT, TF, TFEB, TFG, TFPI, TFRC, TGFB1, TGFB2, TGFB3, TGFBI, TGFBR1, TGFBR2, TGIF1, TGM1, TGM2, TH, THAP1, THBD, THBS1, THPO, THY1, TICAM1, TIMM8A, TIMP1, TIMP2, TIMP3, TINF2, TIPE2, TIRAP, TK2, TKT, TLL1, TLR1, TLR10, TLR2, TLR3, TLR4, TLR5, TLR6, TLR7, TLR8, TLR9, TMBIM4, TMC8, TMPO, TMPPE, TMPRSS11D, TMPRSS2, TNC, TNF, TNFRSF11A, TNFRSF11B, TNFRSF13B, TNFRSF13C, TNFRSF17, TNFRSF18, TNFRSF1A, TNFRSF1B, TNFRSF25, TNFRSF8, TNFRSF9, TNFSF11, TNFSF12, TNFSF13B, TNFSF14, TNFSF4, TNNI3, TNNT2, TNXB, TOLLIP, TONSL, TOP1, TOR1A, TP53, TP53BP1, TPCN2, TPI1, TPM2, TPM3, TPMT, TPP1, TRAF1, TRAF3, TRAF6, TRAPPC2L, TREM1, TREM2, TREX1, TRIM21, TRIM25, TRIP4, TRPS1, TRPV1, TRPV4, TSC1, TSC2, TSLP, TSPO, TSR2, TTC14, TTC19, TTC7A, TTN, TTPA, TTR, TUBA1A, TUBB, TUBG1, TUBGCP6, TUT1, TXK, TXN, TXNL4A, TYK2, TYMS, TYSND1, U2AF1, UBAP2L, UBB, UBC, UCK2, UCP3, UGT2B7, UMPS, UNC119, UNC13D, UNC5C, UNG, UQCRC1, USB1, USH2A, USP14, UXS1, VAC14, VAMP1, VAPA, VARS1, VAV1, VCAM1, VCAN, VCP, VDAC1, VDR, VEGFA, VEGFD, VIM, VIP, VKORC1, VLDLR, VPREB1, VPS11, VPS29, VPS33A, VPS45, VTN, VWF, WAS, WDR1, WDR19, WDR26, WDR35, WDR45, WDR47, WDR81, WFDC2, WIPF1, WRN, XBP1, XCR1, XDH, XIAP, XK, XRCC4, XRCC5, XRCC6, YARS1, YWHAE, YWHAQ, YY1, ZAP70, ZBTB24, ZBTB7A, ZDHHC17, ZIC2, ZMPSTE24, ZNF2, ZNF341, ZNF384, ZNF518A, ZNF699, ZNFX1

Column: Table2.XLSX-The_predicted_target_genes_of_p-Unnamed_3
Genes (2260): AAK1, AARS1, AASS, ABCA1, ABCA3, ABCB1, ABCB6, ABCB7, ABCF1, ABCG1, ABCG2, ABCG4, ABHD6, ABL1, ABO, ACAD9, ACADL, ACADVL, ACCS, ACD, ACE, ACE2, ACHE, ACKR1, ACKR2, ACKR3, ACP1, ACP5, ACRBP, ACSS2, ACTA1, ACTA2, ACTB, ACTC1, ADA, ADAM10, ADAM17, ADAM28, ADAM33, ADAM8, ADAMTS7, ADAMTSL1, ADAMTSL2, ADAR, ADAT3, ADCY10, ADI1, ADIPOQ, ADK, ADM, ADNP, ADORA2A, ADORA2B, ADORA3, ADRB2, ADSL, AFF2, AFF4, AGER, AGRN, AGRP, AGT, AGTR1, AGTR2, AHCY, AHR, AHSA1, AHSP, AICDA, AIDA, AIF1, AIM2, AIMP2, AIRE, AK2, AKR1B1, AKR1B10, AKT1, AKT2, ALB, ALDH7A1, ALDOA, ALG1, ALG12, ALG14, ALG3, ALG6, ALMS1, ALOX12, ALOX15, ALOX5, ALPL, AMBP, AMH, ANG, ANGPT1, ANGPT2, ANK1, ANK2, ANKLE1, ANP32A, ANXA1, ANXA2, ANXA5, ANXA6, AOAH, AOC1, AOC2, AOC3, AP3B1, AP4E1, APBB1, APBB1IP, APEX1, APOA1, APOB, APOBEC3F, APOE, APOH, APP, APRT, AQP1, AQP4, AQP5, AR, ARCN1, AREL1, ARF1, ARG1, ARHGEF2, ARHGEF5, ARID1A, ARID1B, ARID2, ARID3B, ARIH1, ARMS2, ARPC1B, ARSA, ARSB, ARSD, ARSH, ARTN, ARX, ASAH1, ASAH2, ASCC2, ASCL1, ASXL1, ATF3, ATG14, ATG16L1, ATG7, ATM, ATN1, ATP11A, ATP12A, ATP13A2, ATP4A, ATP6V0A1, ATP6V1B2, ATP7A, ATP8B1, ATRIP, ATXN7, AVP, AVPR2, AXL, AZU1, B2M, B3GALT4, B3GALT6, B3GNT2, BAAT, BAG1, BATF2, BAX, BCHE, BCL10, BCL11A, BCL2, BCL2L11, BCL6, BCR, BDKRB1, BDNF, BECN1, BIN1, BIRC2, BIRC3, BIRC5, BLM, BLMH, BLNK, BLOC1S1, BLZF1, BMP1, BMP4, BMP6, BMPR1B, BMPR2, BMX, BPI, BPIFA1, BPIFB1, BPTF, BRAF, BRAT1, BRCA1, BRCA2, BRD2, BRD4, BSG, BST1, BTBD8, BTK, BTLA, BTN1A1, BTRC, BUD23, C11orf65, C19orf12, C1QA, C1QB, C1QBP, C1R, C1S, C2, C2orf69, C3, C3AR1, C4A, C4B, C4BPA, C4BPB, C5, C5AR1, C9orf72, CACNA1A, CACNA1C, CADM1, CALCA, CALR, CAMP, CANX, CAP1, CARD10, CARD11, CARD14, CARD9, CARMIL2, CASP1, CASP12, CASP3, CASP4, CASP6, CASP8, CASP9, CAT, CAV1, CAVIN1, CBL, CBLL2, CBS, CCDC22, CCDC39, CCDC40, CCHCR1, CCK, CCL11, CCL13, CCL16, CCL17, CCL18, CCL19, CCL2, CCL20, CCL21, CCL22, CCL24, CCL26, CCL27, CCL3, CCL4, CCL4L1, CCL5, CCL7, CCL8, CCN1, CCN2, CCN4, CCND1, CCND2, CCNO, CCR1, CCR10, CCR2, CCR3, CCR4, CCR5, CCR6, CCR7, CCR8, CCR9, CCRL2, CD14, CD163, CD19, CD1A, CD1B, CD1C, CD1D, CD1E, CD2, CD200, CD209, CD247, CD248, CD27, CD274, CD276, CD28, CD34, CD36, CD38, CD3D, CD3E, CD3G, CD4, CD40, CD40LG, CD44, CD46, CD5, CD52, CD55, CD5L, CD68, CD69, CD70, CD79A, CD79B, CD80, CD81, CD83, CD86, CD8A, CD9, CDC42, CDC42EP3, CDC5L, CDCA7L, CDH1, CDH17, CDH2, CDH5, CDK1, CDK15, CDK16, CDK3, CDK5, CDK5RAP2, CDKL5, CDKN1A, CDKN2A, CDKN3, CDON, CEACAM3, CEACAM5, CEACAM6, CEBPB, CEL, CELF2, CEMIP, CFAP298, CFAP300, CFAP410, CFAP97, CFB, CFD, CFH, CFHR1, CFHR2, CFI, CFLAR, CFP, CFTR, CGAS, CGB7, CH25H, CHAMP1, CHAT, CHD4, CHD7, CHGA, CHI3L1, CHIA, CHKA, CHM, CHML, CHRM3, CHRNA4, CHUK, CIITA, CILK1, CIRBP, CITED2, CKB, CLASP1, CLASP2, CLCA1, CLCA4, CLDN1, CLDN2, CLDN5, CLDN7, CLEC1A, CLEC1B, CLEC4A, CLEC4E, CLEC4M, CLEC6A, CLEC7A, CLEC9A, CLIP1, CLN3, CLN5, CLN6, CLOCK, CLPB, CLPP, CLPX, CLTC, CLU, CMA1, CMKLR1, CNBP, CNOT6, CNR2, COASY, COG1, COL11A1, COL11A2, COL1A1, COL1A2, COL2A1, COL3A1, COL4A1, COL4A2, COL4A5, COL4A6, COL6A1, COL6A2, COL6A3, COL9A2, COLEC11, COMT, COPA, COPG1, COPS3, CORO1A, COX8A, CP, CPA6, CPAP, CPN1, CPNE1, CPS1, CPSF4, CR1, CR2, CREB1, CREBBP, CREG1, CRH, CRHBP, CRIPTO, CRISP2, CRK, CRKL, CRLF1, CRLF2, CRLS1, CRNN, CRP, CRPPA, CRYAA, CRYAB, CSF1, CSF2, CSF2RA, CSF2RB, CSF3, CSF3R, CSMD1, CSN1S1, CSN3, CSNK2B, CSPP1, CST3, CT45A3, CTDSPL, CTLA4, CTNNB1, CTSA, CTSB, CTSC, CTSD, CTSG, CTSK, CTSL, CTSS, CUX1, CX3CL1, CXCL1, CXCL10, CXCL11, CXCL12, CXCL13, CXCL2, CXCL5, CXCL6, CXCL8, CXCL9, CXCR1, CXCR2, CXCR3, CXCR4, CXCR5, CXCR6, CYB5R3, CYBA, CYBB, CYBC1, CYCS, CYLD, CYP11B1, CYP17A1, CYP19A1, CYP1A1, CYP1A2, CYP21A2, CYP2A13, CYP2B6, CYP2C19, CYP2C9, CYP2D6, CYP2E1, CYP2R1, CYP3A4, CYP3A5, CYP51A1, CYS1, CYSLTR1, DAG1, DAND5, DAW1, DBH, DCAF17, DCAF8, DCC, DCD, DCDC2, DCLRE1B, DCLRE1C, DCN, DCTN1, DCTN4, DCX, DDR1, DDR2, DDT, DDX6, DEAF1, DECR1, DEFA1, DEFA3, DEFB1, DEFB103A, DEFB4A, DES, DHFR, DHODH, DHPS, DHX9, DISC1, DISP1, DKC1, DLL1, DMBT1, DMD, DNAAF1, DNAAF11, DNAAF19, DNAAF2, DNAAF3, DNAAF4, DNAAF5, DNAAF6, DNAH1, DNAH11, DNAH5, DNAI1, DNAI2, DNAJB13, DNAJC21, DNAJC5, DNAL1, DNASE1, DNM2, DNMT3B, DNTT, DOCK2, DOCK8, DOP1A, DPAGT1, DPF2, DPP4, DPP9, DPT, DRC1, DRC2, DRC4, DRD2, DROSHA, DSC2, DSC3, DSG1, DSG2, DSG3, DSP, DTD1, DUOX1, DUOX2, DUOXA1, DUSP1, DVL2, DYM, DYNAP, DYNC1H1, DYNC2H1, DZIP1L, EBI3, ECE1, EDN1, EDNRA, EEF1A1, EEF2, EFEMP2, EFL1, EGF, EGFR, EGLN1, EGR1, EHMT1, EIF2AK2, ELANE, ELF4, ELMOD2, ELN, ELP1, ELP6, EMG1, EMP1, ENO1, ENO2, ENPP2, ENTPD1, ENTREP2, EP300, EPG5, EPHX1, EPHX2, EPM2A, EPO, EPRS1, EPSTI1, EPX, ERBB2, ERCC1, ERCC2, ERCC5, ERCC6, ERF, ERG, ERVW-1, ESAM, ESM1, ESR1, ESR2, ETFA, ETS2, EXO1, EXOSC10, EXT1, EXTL3, F2, F2R, F2RL1, F3, F5, F8, F9, FA2H, FABP2, FABP3, FABP4, FABP5, FADD, FAM111B, FAM124A, FAM13A, FANCA, FANCD2, FANCF, FANCG, FARSA, FARSB, FAS, FASLG, FASN, FAT1, FBF1, FBLN5, FBN1, FBXO15, FBXO7, FBXW7, FCAR, FCER2, FCGR1A, FCGR2A, FCGR2B, FCGR3A, FCGR3B, FCHO1, FCN1, FCN2, FCN3, FCRL6, FDPS, FER, FERMT3, FES, FEV, FEZ1, FGB, FGF10, FGF2, FGF21, FGF7, FGF8, FGFR1, FGFR3, FGG, FHIT, FIG4, FIP1L1, FKBP4, FKRP, FKTN, FLAD1, FLNA, FLNC, FLOT1, FLT3, FLT3LG, FMN1, FMO3, FMR1, FN1, FOCAD, FOS, FOSB, FOSL1, FOXA2, FOXD1, FOXF1, FOXH1, FOXM1, FOXN1, FOXO3, FOXP3, FPR1, FPR2, FSCN1, FST, FSTL1, FTL, FTSJ1, FUCA1, FURIN, FUS, FUT2, FUT3, FUZ, FXN, FXYD5, FYCO1, FYN, FZR1, G6PC3, G6PD, GAA, GABPA, GAD2, GALC, GALNS, GAP43, GAPDH, GAS1, GAS2L2, GAS6, GATA1, GATA2, GATA3, GATA4, GATA6, GBA1, GCLC, GCLM, GDF15, GDF2, GDNF, GEM, GET3, GFAP, GFI1, GGPS1, GGT1, GHR, GHRHR, GID8, GIPC1, GJA1, GLA, GLB1, GLE1, GLI2, GLYAT, GM2A, GNLY, GNPTAB, GNS, GOT2, GP6, GPD1, GPR15, GPRC5A, GPT, GPX1, GRAP2, GRB2, GREM1, GRHL3, GRIN2B, GRK2, GRN, GRP, GSDMB, GSK3B, GSN, GSR, GSTM1, GSTM3, GSTP1, GSTT1, GTF2H4, GUCY2C, GUSB, GYPA, GZMA, GZMB, H2AC11, H2AC18, H2AX, H4C1, HABP2, HACD1, HADHA, HAMP, HAVCR1, HAVCR2, HAX1, HBB, HBEGF, HBG2, HBM, HCCS, HCK, HCRT, HDAC1, HDAC2, HDAC6, HDAC8, HDAC9, HELLS, HEXA, HFE, HGD, HGF, HGSNAT, HIC1, HIF1A, HLA-A, HLA-B, HLA-C, HLA-DMA, HLA-DMB, HLA-DOA, HLA-DOB, HLA-DPA1, HLA-DPB1, HLA-DQA1, HLA-DQA2, HLA-DQB1, HLA-DQB2, HLA-DRA, HLA-DRB1, HLA-DRB5, HLA-E, HLA-G, HMGB1, HMGN2, HMOX1, HMSD, HP, HPGDS, HPR, HPRT1, HPS1, HPX, HRG, HRH1, HRH2, HSD11B1, HSD3B2, HSH2D, HSP90AA1, HSP90B1, HSPA14, HSPA1A, HSPA1B, HSPA2, HSPA4, HSPA5, HSPA8, HSPB1, HSPB2, HSPB3, HSPD1, HSPE1, HSPG2, HTRA1, HTRA3, HTT, HYAL1, HYDIN, HYOU1, IAPP, IBTK, ICAM1, ICAM5, ICOS, ICOSLG, ID2, IDH1, IDO1, IDS, IDUA, IFIH1, IFIT5, IFITM3, IFNA2, IFNAR1, IFNAR2, IFNB1, IFNG, IFNGR1, IFNGR2, IFT140, IGBP1, IGF1, IGF2, IGF2R, IGFBP5, IGHMBP2, IGLL1, IK, IKBKB, IKBKG, IKZF1, IKZF3, IL10, IL10RA, IL10RB, IL11, IL12A, IL12B, IL12RB1, IL13, IL13RA1, IL13RA2, IL15, IL15RA, IL16, IL17A, IL17B, IL17C, IL17D, IL17F, IL17RA, IL17RE, IL18, IL18BP, IL18R1, IL19, IL1A, IL1B, IL1R1, IL1R2, IL1RAPL2, IL1RN, IL2, IL20, IL20RA, IL21, IL21R, IL22, IL22RA2, IL23A, IL25, IL27, IL27RA, IL2RA, IL2RB, IL2RG, IL3, IL31, IL31RA, IL32, IL33, IL33R, IL36G, IL37, IL38, IL4, IL4R, IL5, IL5RA, IL6, IL6R, IL6ST, IL7, IL7R, IL9, IL9R, ILK, IMMT, ING4, INPP5E, INS, INSR, INSRR, INVS, IPO9, IRAK1, IRAK3, IRAK4, IREB2, IRF1, IRF2BP2, IRF3, IRF4, IRF5, IRF6, IRF7, IRF8, IRF9, ISG15, ISG20, ISL1, ISYNA1, ITCH, ITGA1, ITGA3, ITGA4, ITGA5, ITGA7, ITGAE, ITGAL, ITGAM, ITGAV, ITGAX, ITGB1, ITGB2, ITGB3, ITGB4, ITIH4, ITK, ITLN1, ITPA, IVNS1ABP, JAGN1, JAK1, JAK2, JAK3, JAM3, JTB, JUN, JUNB, JUND, KAT6A, KAT6B, KCNIP1, KCNJ11, KCNJ6, KCNK6, KCNN4, KCTD11, KCTD7, KDM4C, KDM5C, KDM6A, KEL, KIAA0586, KIFC1, KITLG, KLF10, KLF2, KLF4, KLHL2, KMT2A, KMT2B, KMT2C, KMT2D, KNG1, KNSTRN, KPNA2, KPNA6, KPTN, KRAS, KRT10, KRT12, KRT13, KRT18, KRT19, KRT24, KRT3, KRT4, LACTB, LAG3, LAIR1, LALBA, LAMA1, LAMA2, LAMA3, LAMB3, LAMC2, LAMP1, LAMP3, LAMTOR2, LAT, LATS2, LBP, LCK, LCLAT1, LCN1, LCN2, LCP2, LCT, LDHB, LDLR, LEMD3, LEP, LGALS3, LGALS9, LGALSL, LIAS, LIF, LIG1, LIG4, LILRB4, LIPA, LIPK, LMAN1, LMNA, LMNB1, LMNB2, LMO2, LNPEP, LNX1, LNX2, LOC102723407, LONP1, LONP2, LOX, LOXL2, LPA, LPAR1, LPAR2, LPAR5, LPCAT3, LPL, LPO, LPP, LRBA, LRIF1, LRIG1, LRP12, LRPPRC, LRRC37A3, LRRC43, LRRC56, LRRC8A, LRRK2, LSM8, LSP1, LTA, LTB4R, LTB4R2, LTBP1, LTBP2, LTBP3, LTBP4, LTBR, LTF, LY75, LY96, LYN, LYZ, LZTFL1, LZTS1, M6PR, MAEA, MAG, MAGT1, MALT1, MAN2B1, MAOA, MAOB, MAP2, MAP2K1, MAP3K14, MAP3K19, MAP3K20, MAP3K7, MAP3K8, MAPK1, MAPK14, MAPK3, MAPK6, MAPK8, MAPKAP1, MAPKAPK2, MAPKAPK5, MAPT, MARCHF1, MARCO, MARK2, MAS1, MASP1, MASP2, MATR3, MAVS, MB, MBD4, MBL2, MBP, MC2R, MCAM, MCEE, MCIDAS, MCL1, MCOLN1, MDC1, MDK, MDM2, MECOM, MECP2, MED1, MED12, MED25, MED27, MED9, MEFV, MEGF10, MEIS1, METTL3, MFAP1, MFGE8, MIA, MICA, MICB, MID1, MIF, MIP, MKLN1, MLKL, MME, MMP1, MMP12, MMP13, MMP14, MMP2, MMP28, MMP3, MMP7, MMP8, MMP9, MOG, MOK, MORF4L1, MOXD1, MPG, MPI, MPIG6B, MPO, MPP1, MPPE1, MPRIP, MR1, MRC1, MRC2, MS4A1, MS4A2, MSC, MSH2, MSH3, MSH5, MSMB, MSRB2, MSX1, MT-CO1, MT-CO2, MT-CYB, MT-ND1, MTAP, MTCH1, MTHFD1, MTHFS, MTM1, MTMR2, MTNR1A, MTOR, MTSS2, MTUS1, MTUS2, MUC1, MUC16, MUC2, MUC5AC, MUC5B, MUC7, MUL1, MVD, MVK, MX1, MYC, MYD88, MYDGF, MYH11, MYH2, MYH6, MYH7, MYL2, MYLK, MYMK, MYO18A, MYO1H, NAA16, NAAA, NADK2, NAGA, NAGLU, NAMPT, NANOS1, NANOS2, NANOS3, NAT2, NAT8, NBEAL2, NBN, NBR1, NCAPD2, NCF1, NCF2, NCF4, NCKAP1L, NDE1, NDEL1, NEDD4, NELFCD, NELL1, NEO1, NEU1, NEU3, NFATC2, NFATC3, NFE2L2, NFIX, NFKB1, NFKB2, NFKBIA, NFKBIZ, NFU1, NGF, NHEJ1, NHLRC1, NHP2, NINJ1, NIPBL, NKX2-1, NKX2-5, NLRC4, NLRP12, NLRP3, NLRP6, NME4, NME5, NME8, NMU, NOCT, NOD1, NOD2, NODAL, NOP10, NOP2, NOS1, NOS2, NOS3, NOTCH1, NOTCH2NLC, NOTCH3, NOTCH4, NOX1, NOX3, NOX4, NOXA1, NOXO1, NPC1, NPC2, NPHS1, NPPA, NPPB, NPR1, NPY, NQO1, NR1H2, NR1H3, NR1I2, NR2C2, NR3C1, NR3C2, NR4A1, NR4A3, NRG1, NRP1, NSD1, NSD2, NSMCE3, NT5E, NTF3, NTRK1, NTRK2, NTRK3, NTS, NUDC, NUMA1, OAS1, OAS3, OCLN, OCRL, ODAD1, ODAD2, ODAD3, ODAD4, OFD1, OGA, OLR1, OMP, OPN1LW, OR10A4, ORAI1, ORAI3, ORC6, OSBP2, OSM, OSTM1, OTC, OTUB1, OTUD1, OTUD5, OTULIN, OXT, P2RX7, P2RY1, P2RY12, P2RY6, P4HB, P4HTM, PABPN1, PADI4, PAEP, PAFAH1B1, PAG1, PAGR1, PAK4, PANK1, PANK2, PARK7, PARN, PARP1, PARP9, PAX1, PAX2, PBK, PBX1, PCDH19, PCP4, PDCD1, PDE4A, PDE4B, PDE5A, PDE7A, PDGFA, PDGFB, PDGFRA, PDGFRB, PDHA1, PDPN, PEBP1, PECAM1, PEPD, PER2, PES1, PF4, PGAM5, PGBD3, PGF, PGLYRP4, PGM3, PGPEP1, PHB1, PHB2, PHKA2, PHLPP2, PI3, PIAS1, PIGA, PIGN, PIGR, PIGW, PIH1D2, PIK3C2A, PIK3CA, PIK3CB, PIK3CD, PIK3CG, PIK3R1, PIK3R3, PIKFYVE, PINK1, PITX3, PIWIL4, PKD1, PKD2, PKHD1, PKP1, PLA2G10, PLA2G15, PLA2G1B, PLA2G2A, PLA2G4A, PLA2G5, PLA2G6, PLA2G7, PLAAT4, PLAT, PLAU, PLAUR, PLB1, PLCB1, PLCB3, PLCG1, PLCG2, PLCH1, PLCL1, PLCL2, PLD1, PLD2, PLEK, PLEKHA7, PLEKHG6, PLG, PLOD1, PLOD2, PLP1, PLPPR3, PLRG1, PLSCR1, PLXNC1, PMEL, PML, PMM2, PMPCA, PMS2, PMVK, PNKD, PNP, POGLUT2, POLA1, POLDIP2, POLE, POLG2, POLR3A, POMC, POMGNT1, POMT1, POMT2, POR, POSTN, POU2AF1, POU5F1, PPARA, PPARG, PPBP, PPIG, PPM1F, PPM1K, PPP1CA, PPP1R11, PPP1R12C, PPP3CA, PPP6R2, PPT1, PPY, PQBP1, PRCP, PRDM1, PRDM16, PRDX4, PREP, PRF1, PRG2, PRKACG, PRKAR1A, PRKCA, PRKCD, PRKD1, PRKD2, PRKDC, PRKN, PRL, PRMT1, PRNP, PROC, PROCR, PRODH, PRPF19, PRSS2, PRSS55, PRTN3, PSAP, PSEN1, PSIP1, PSMA4, PSMA7, PSMB8, PSMD11, PSMD12, PSORS1C1, PTAFR, PTCD3, PTCH1, PTEN, PTGDR2, PTGDS, PTGER3, PTGER4, PTGES, PTGS1, PTGS2, PTPA, PTPN1, PTPN11, PTPN22, PTPN6, PTPRC, PTPRO, PTPRU, PTS, PTX3, PUF60, PURA, PVALB, PXDN, PYCARD, PYCR1, QRSL1, RAB1A, RAB1B, RAB27A, RAB33B, RAB35, RAB41, RAB43, RAB5A, RAB6A, RAB7A, RAB7B, RAB8A, RAC1, RAC2, RAD21, RAD51, RAD51C, RAG1, RAG2, RANBP2, RANBP9, RAP1A, RAP1B, RAPGEF3, RARA, RARB, RASA1, RASAL3, RASGRP1, RBM8A, RBP4, RECK, RECQL4, REG1B, REG3A, REL, RELA, RELN, REN, RENBP, RETN, RETNLB, RFXANK, RGS2, RHOA, RIGI, RIPK1, RIPK3, RIT1, RMND5A, RMND5B, RNASE2, RNASE3, RNF125, RNF168, RNF19A, RNF19B, RNF5, RNGTT, RNPC3, RORA, ROS1, RPA1, RPE65, RPGR, RPL11, RPL22, RPL4, RPS14, RPS19, RPS26, RPS27A, RPS3, RPS6KB1, RPSA, RPSA2, RRBP1, RSPH1, RSPH3, RSPH4A, RSPH9, RTEL1, RTL1, RTN3, RUNX1, RUNX1T1, RYR1, S100A1, S100A12, S100A4, S100A8, S100A9, S100B, S1PR1, S1PR2, SAA1, SAA2, SAA4, SACM1L, SAFB, SAMD9, SAMD9L, SARS1, SARS2, SART3, SAT1, SBDS, SCAF1, SCAF11, SCGB1A1, SCGB3A2, SCNN1A, SCNN1B, SCNN1G, SCT, SDC1, SDC2, SDC4, SDHD, SEC14L2, SEC14L3, SEC22B, SELE, SELENON, SELENOP, SELL, SELP, SELPLG, SEMA4A, SEMA6A, SEMA7A, SERPINA1, SERPINA3, SERPINA4, SERPINB1, SERPINB6, SERPINC1, SERPIND1, SERPINE1, SERPINF2, SERPING1, SERPINH1, SETBP1, SETD1B, SETD2, SETMAR, SFRP5, SFTPA1, SFTPA2, SFTPB, SFTPC, SFTPD, SGCG, SGK1, SGPL1, SGPP1, SGSH, SH2D1A, SH2D3A, SH3BP5, SHBG, SHH, SHOC2, SIAH1, SIGIRR, SIGLEC5, SIGLEC8, SIL1, SIRT1, SIRT6, SIVA1, SIX2, SIX3, SKIC2, SLC11A1, SLC11A2, SLC12A2, SLC17A5, SLC19A1, SLC25A22, SLC25A24, SLC25A6, SLC26A9, SLC27A5, SLC2A1, SLC2A10, SLC35A1, SLC35C1, SLC37A4, SLC38A1, SLC52A1, SLC52A2, SLC5A1, SLC5A6, SLC6A14, SLC6A19, SLC6A20, SLC6A3, SLC6A4, SLC8A1, SLC9A3, SLC9A6, SLCO1B1, SLIT2, SLPI, SMAD2, SMAD3, SMAD4, SMAD7, SMARCA2, SMARCA4, SMARCB1, SMARCC2, SMARCD1, SMARCD2, SMARCE1, SMC1A, SMC3, SMN1, SMOX, SMPD1, SMPD2, SMUG1, SNAI1, SNAP25, SNAP29, SNAPIN, SNCA, SND1, SNRNP70, SNRPD3, SOAT1, SOCS1, SOCS2, SOCS3, SOD1, SOD2, SOD3, SORBS1, SOX11, SOX4, SOX9, SP1, SP100, SP110, SP140, SPAG1, SPARC, SPECC1L, SPESP1, SPHK1, SPHK2, SPI1, SPINK5, SPN, SPP1, SPSB2, SPZ1, SQSTM1, SRC, SRCAP, SREBF1, SRP19, SRP54, SRP72, SRPRA, SRXN1, SSB, SSRP1, ST8SIA4, STAG2, STAR, STAT1, STAT2, STAT3, STAT5A, STAT5B, STAT6, STH, STIL, STING1, STK36, STK39, STK4, STMN2, STN1, STON1, STS, STUB1, STX1A, STX2, SULF1, SUMF1, SYK, SYP, TAC1, TAF1, TAF6, TAFAZZIN, TAGLN, TAMM41, TAP1, TAP2, TAPBPL, TARDBP, TAS2R38, TBC1D24, TBC1D5, TBCD, TBK1, TBP, TBX1, TBX20, TBX21, TBX4, TBX5, TBXA2R, TCF21, TCF3, TCF7L1, TCIRG1, TEC, TECPR2, TEK, TENM2, TERF1, TERF2, TERT, TF, TFEB, TFG, TFPI, TFRC, TGFA, TGFB1, TGFB2, TGFB3, TGFBI, TGFBR1, TGFBR2, TGIF1, TGM1, TGM2, TH, THAP1, THBD, THBS1, THBS2, THPO, THY1, TICAM1, TIMELESS, TIMM8A, TIMP1, TIMP2, TIMP3, TINF2, TIPE2, TIRAP, TK2, TKT, TLK1, TLL1, TLR1, TLR10, TLR2, TLR3, TLR4, TLR5, TLR6, TLR7, TLR8, TLR9, TM7SF2, TMBIM4, TMC8, TMEM106B, TMPO, TMPPE, TMPRSS11D, TMPRSS2, TMPRSS4, TNC, TNF, TNFAIP3, TNFAIP6, TNFRSF11A, TNFRSF11B, TNFRSF13B, TNFRSF13C, TNFRSF17, TNFRSF18, TNFRSF1A, TNFRSF1B, TNFRSF25, TNFRSF6B, TNFRSF8, TNFRSF9, TNFSF10, TNFSF11, TNFSF12, TNFSF13B, TNFSF14, TNFSF4, TNNI3, TNNT2, TNXB, TOLLIP, TONSL, TOP1, TOR1A, TP53, TP53BP1, TPCN2, TPI1, TPM2, TPM3, TPMT, TPP1, TPX2, TRAF1, TRAF3, TRAF3IP2, TRAF5, TRAF6, TRAPPC2L, TREM1, TREM2, TREX1, TRIM21, TRIM25, TRIM65, TRIM69, TRIP4, TRPA1, TRPM2, TRPM8, TRPS1, TRPV1, TRPV2, TRPV4, TSC1, TSC2, TSLP, TSPO, TSR2, TTC14, TTC19, TTC7A, TTF1, TTN, TTPA, TTR, TUBA1A, TUBB, TUBG1, TUBGCP6, TUT1, TUT7, TWIST2, TXK, TXN, TXNL4A, TYK2, TYMS, TYSND1, U2AF1, UBAC1, UBAP2L, UBB, UBC, UBE2Z, UCK2, UCN3, UCP3, UGCG, UGT2B7, UMPS, UNC119, UNC13D, UNC5C, UNG, UQCRC1, UROD, USB1, USE1, USH2A, USP13, USP14, UXS1, VAC14, VAMP1, VAPA, VARS1, VASP, VAV1, VCAM1, VCAN, VCP, VDAC1, VDR, VEGFA, VEGFD, VHL, VIM, VIP, VKORC1, VLDLR, VPREB1, VPS11, VPS29, VPS33A, VPS45, VSIR, VTN, VWF, WAS, WDR1, WDR19, WDR26, WDR35, WDR45, WDR47, WDR81, WFDC2, WIPF1, WNK4, WNT4, WNT5A, WRN, WWP2, XBP1, XCR1, XDH, XIAP, XK, XPR1, XRCC4, XRCC5, XRCC6, YARS1, YWHAE, YWHAQ, YY1, ZAP70, ZBTB24, ZBTB7A, ZC3H12A, ZDHHC17, ZEB1, ZFP36, ZIC2, ZMPSTE24, ZMYND10, ZNF2, ZNF341, ZNF384, ZNF518A, ZNF699, ZNFX1
